Paper: PMC11972463
Source: Rummagene, which extracts columns of genes from supplementary tables. Genes are given as human symbols even where the study used another organism, and not in the table's order.

Column: 13287_2025_4270_MOESM1_ESM.docx-1-Gene
Genes (9): ADCY3, ASCL1, BDNF, GAPDH, GDNF, KRT14, OMP, SOX1, SOX2
